Paper: PMC4265460
Gene lists read by software from the paper's tables and supplementary files (Rummagene). Names were converted to human gene symbols, whatever the organism studied; row order is not kept.

Column: 12885_2014_5079_MOESM5_ESM.docx-0-Mutation
Caption: statuses using the stepwise selection method with a p(entry) = 0.049 and p(removal) = 0.0**5**  Additional file 5: Is the analysis supplementary document. (DOCX 58 KB)
Genes (19): APC, AXIN1, BRAF, CDH1, CTNNB1, DKK1, DKK2, DKK3, DVL2, GSK3B, KRAS, SFRP1, SFRP2, SFRP4, SFRP5, SOX17, WIF1, WNT3A, WNT5A

Column: 12885_2014_5079_MOESM3_ESM.docx-2-Gene
Caption: details of cDNA synthesis and Real-Time Quantitative PCR (qRT-PCR) are described in Additional file **3**  Additional file 3: Is supplementary information of the methods used in the synthesis of complementary DNA (cDNA) by reverse transcription, quantitative PCR (qPCR) and cell treatment with 5-Aza-2’-Deoxycitidine. (DOCX 109 KB)
Genes (7): AXIN2, B2M, GAPDH, SFRP1, SFRP2, SFRP5, WIF1

Column: 12885_2014_5079_MOESM7_ESM.docx-0-
Caption: first of these clusters contains seven genes (SFRP1, SFRP2, SFRP5, DKK2, WIF1, WNT3A and SOX1**7**)  Additional file 7: Is a table with the results of the Wilcoxon signed rank test or paired t-test depending on data distribution and false discovery rate adjusted for multiple testing. (DOCX 83 KB)
Genes (17): APC, AXIN2, CDH1, CTNNB1, DKK1, DKK2, DKK3, DVL2, GSK3B, SFRP1, SFRP2, SFRP4, SFRP5, SOX17, WIF1, WNT3A, WNT5A

Column: 12885_2014_5079_MOESM4_ESM.docx-0-Gene
Caption: PCR in a 50 μl reaction volume, using the primers described in Additional file **4**  Additional file 4: Is a table with the sequences of all Pyrosequencing primers and PCR conditions used. (DOCX 25 KB)
Genes (13): APC, AXIN2, CDH1, DKK1, DKK2, DVL2, GSK3B, SFRP1, SFRP4, SFRP5, SOX17, WIF1, WNT5A

Column: 12885_2014_5079_MOESM1_ESM.docx-1-APC
Caption: thus set out to analyze systematically the CpG methylation patterns at gene promoters of **1**  Additional file 1: Is a table with the summary of the Wnt signalling components included in our study. Each gene is included in one of two categories: active antagonist, and non-antagonists that are further subdivided into negative regulators, agonists or WNT coding proteins based on their known roles in Wnt signalling from the literature. (DOCX 114 KB)
Genes (7): AXIN2, CDH1, CTNNB1, DVL2, GSK3B, WNT3A, WNT5A
